Paper: PMC13776429
Gene lists read by software from the paper's tables and supplementary files (Rummagene). Names were converted to human gene symbols, whatever the organism studied; row order is not kept.

Column: 13148_2026_2228_MOESM2_ESM.xlsx-Table_S4-Unnamed_3
Genes (233): ZNF454, GHR, ZNF71, ACTN2, SYNE1, TMEM59L, DTX3, FOXP2, ARL10, PRICKLE2, GREM1, SLC8A1, ITPKB, ZNF880, C14orf39, CAB39L, RSPO2, ZSCAN18, TMEM240, FMN2, LGI2, PDE1B, EBF2, SORCS3, ZNF134, GABBR1, ZC2HC1A, PDE8B, ZFPM2, MYH10, WNT9B, CYTL1, MEIS1, MMP23B, ZFP82, TJP1, RYR2, MARVELD1, ABCC9, BMP3, RORA, RADIL, KCNJ8, KCNAB1, SCN4B, BEND6, PIEZO2, ZNF471, PTPRS, ADAMTSL3, KCTD15, VAT1L, CRISPLD1, TCEA2, NMUR1, RECK, LRFN5, FHOD3, BAG3, DIXDC1, NME5, COL19A1, SMO, ZDBF2, SORBS1, PHLDB2, MAP6, JPH4, ELOVL5, MYEF2, CHRNA3, METTL24, KCTD8, SH3D19, CAND2, CLIP4, TRPS1, KCNC2, KCNMA1, MAPK10, HOXA2, KCNQ4, STOX2, FRZB, ZNF518B, LIMS2, APBB2, SLC9A9, DSE, NR3C1, ZNF583, ZNF135, GFRA2, CNR1, CCDC89, RIMS1, CMYA5, GATA3, JAM3, ZNF677, STMN2, ZSCAN23, CCDC81, SORBS2, ADRA1A, ZNF568, GRIN2A, LRRC7, ZEB2, GATA2, ZNF418, RSPO1, ARHGEF17, PLEKHO1, CH25H, GYPC, ISL2, ST8SIA1, DPP6, SLIT3, VWC2, SNAP91, BARX1, LMO1, ANTXR2, ESR1, MICU3, SDC2, GAS7, ITGA8, TSLP, NRXN1, CPXM2, ATP10A, CELF2, NLGN1, GALR1, TACC2, EPHA4, ZFYVE21, GNB4, SFRP1, RGMA, SLC5A7, CDO1, KCNK2, USP2, LRIG1, THBS4, PDE4D, CACNA1H, CNRIP1, CNTN1, FGF2, ARHGAP20, C1orf21, SYDE1, KCNS3, GJC1, EPHA6, FGFR1, NOVA1, CYS1, GLI3, PRKAR2B, QKI, ARHGAP22, TBCEL, NPR1, LEPR, LBH, GPM6A, SHISA3, SPEG, PRDM2, MLNR, DGKG, FERMT2, ARK2C, VIPR2, RAB12, RBM24, ATP8B2, EML1, ATRNL1, C8orf88, SLIT2, ST6GALNAC5, ABCA9, ZNF347, FAXDC2, KHDRBS2, RNLS, LDLRAD4, JAM2, PLSCR4, SLITRK3, ADAM23, PHOX2A, ZNF331, PDZD2, ADAM19, COL14A1, VEGFC, AKT3, ADAMTS1, MYH11, TAC1, IRS1, ADHFE1, CHST10, HFM1, SPOCK1, RSPO3, PIP5K1C, AKAP12, ANKS1B, CACNA2D3, CFL2, CCDC184, NPAS4, ZKSCAN7, ZNF521, RUNX1T1, KCNA1, ZNF853, NBEA, PDGFD, TUBB6, ZSCAN12, PRTG, FRRS1L, PRKCB
